Paper: PMC5461552
Source: Rummagene, which extracts columns of genes from supplementary tables. Genes are given as human symbols even where the study used another organism, and not in the table's order.

Column: 12920_2017_Article_268.nxml--Overall
Caption: that are known to be associated with breast cancer as revealed in [37]. Table **5**  Top 5 hub methylation features in subtype-specific association network and their degreesLEPRETFGFR3PLA2G2AADCY5
Genes (8): SF3A1, HNRNPK, SEC11A, TRA2B, RAB5B, NRF1, SRP14, CDC42

Column: 12920_2017_Article_268.nxml--HER2_positive
Caption: that are known to be associated with breast cancer as revealed in [37]. Table **5**  Top 5 hub methylation features in subtype-specific association network and their degreesLEPRETFGFR3PLA2G2AADCY5
Genes (10): ERBB2, AKR1B10, MMP1, SPDYC, ELOVL2, EPO, NPY1R, SERPINA5, SEMA3E, UGT8

Column: 12920_2017_Article_268.nxml--Luminal_A
Caption: that are known to be associated with breast cancer as revealed in [37]. Table **5**  Top 5 hub methylation features in subtype-specific association network and their degreesLEPRETFGFR3PLA2G2AADCY5
Genes (10): ERBB2, CCL21, PSMD3, GPD1, ATP6V0A4, BMPR1B, CTSE, UGT1A6, RPL19, TAT

Column: 12920_2017_Article_268.nxml--Luminal_B
Caption: that are known to be associated with breast cancer as revealed in [37]. Table **5**  Top 5 hub methylation features in subtype-specific association network and their degreesLEPRETFGFR3PLA2G2AADCY5
Genes (10): CALML3, CDC6, PIP4K2B, RPL19, PSMB3, PCK1, ERBB2, CACNG6, ABCC12, PSMD3

Column: 12920_2017_Article_268.nxml--Triple_negative
Caption: that are known to be associated with breast cancer as revealed in [37]. Table **5**  Top 5 hub methylation features in subtype-specific association network and their degreesLEPRETFGFR3PLA2G2AADCY5
Genes (10): ABCC12, HGD, ABCA12, DEGS2, IVD, NEIL1, DNALI1, UCHL1, MAGOH, SLC18A2

Column: 12920_2017_Article_268.nxml--Gene_Name
Caption: that are known to be associated with breast cancer as revealed in [37]. Table **5**  Top 5 hub methylation features in subtype-specific association network and their degreesLEPRETFGFR3PLA2G2AADCY5
Genes (5): ADCY5, FGFR3, LEP, RET, PLA2G2A
